Gene lists read by software from the paper's tables and supplementary files (Rummagene). Names were converted to human gene symbols, whatever the organism studied; row order is not kept.

Genes (73): TUT7 CWF19L2 MKI67 PABPC3 CSDE1 SEC23IP SPEN HEATR1 RBMX BARD1 NAT10 CCT6A RARS1 TOP3B LSG1 CHD3 TLR3 PRKRA RIMS1 ZFR BCLAF1 ABCF1 GFM2 RANBP2 NOP53 COL14A1 TYW1 SON NYNRIN RIOK3 TEX13A TNS1 SLC3A2 BMS1 SYNE1 ATXN2 NSUN3 PARP4 ELAPOR1 EIF2AK4 BCLAF3 PCSK9 RNASEH2B FAM120A PRPF40B RBMS3 GPATCH1 ZNF768 CTU2 CALR3 YTHDC1 CPSF1 GPATCH4 ANKRD17 NOP2 TDRD9 TNRC6A PRKDC L1TD1 PIWIL2 RANBP6 ATXN1 DSP OAS2 CNOT1 RBMXL1 EFTUD2 SRRM2 RBBP6 AHNAK HARS1 TDRD3 DRG2
Column: oncotarget-08-16650-s003.xlsx-2C-Unnamed_1
Caption: while 13 of them were altered in more than 2% of samples (Figure 2A; **Supplementary Table 2A and 2A**)

Genes (11): BCLAF1 DSP AFF2 AHNAK RNF17 RBM47 LRP1 PAN3 RPL5 COL14A1 SYNE1
Column: oncotarget-08-16650-s003.xlsx-2D-Unnamed_1
Caption: while 13 of them were altered in more than 2% of samples (Figure 2A; **Supplementary Table 2A and 2A**)

Genes (12): BCLAF1 MKI67 COL14A1 RNF17 DSP AFF2 RPL5 RBM47 PAN3 RPSA LRP1 AHNAK
Column: oncotarget-08-16650-s003.xlsx-2E-Unnamed_1
Caption: while 13 of them were altered in more than 2% of samples (Figure 2A; **Supplementary Table 2A and 2A**)

Genes (13): RPSA RBM47 PAN3 LRP1 AFF2 COL14A1 RNF17 AHNAK DSP SYNE1 MKI67 RPL5 BCLAF1
Column: oncotarget-08-16650-s003.xlsx-2F-Unnamed_1
Caption: while 13 of them were altered in more than 2% of samples (Figure 2A; **Supplementary Table 2A and 2A**)

Genes (229): PDIA4 SON TIPARP RBM43 ZCCHC8 ADAD2 APOBEC3C PARP4 KRI1 MOV10 KHDRBS2 RPS5 NOP53 RPL12 POLR1E FTSJ3 TEP1 HUWE1 TOP1 EIF3G MVP ZC3H12C DDX23 SF3B6 IFI16 SORBS2 SNRPG ZFR2 R3HDM1 FBLL1 HNRNPUL1 PNLDC1 NOM1 RDX SNRPN MSI1 RNASE4 ELAVL4 RBMS2 SMAD5 CPSF3 RNASE6 RIMS1 ANKHD1 HNRNPA1 RPL19 SRBD1 STXBP1 MAEL WDR46 BTF3 DDX25 RBM28 DHX40 TRIM25 TBL3 AUH FNDC3B CPSF1 CPEB1 TDRD9 TSEN34 NOVA2 INTS12 BARD1 AEN SNRPF BCDIN3D ILF2 TRMT5 DDX31 RPL39L TLR3 LSM2 ZC3HAV1 P4HB CCDC9B TSEN54 BRCA1 SAMD4A RPL22L1 YWHAZ SNRPD3 YBX1 NPM2 TRA2A SMAD1 MRPL53 GAR1 TENT5A LYAR DARS1 POLR2J HLA-A DDX60L LSM5 HMGB2 ZFP36L2 PAIP2B RPL8 HNRNPA2B1 LSM7 NUP42 HABP4 DCPS NOC3L FAM120C EIF3B PPAN ASS1 BCCIP RBMX FSAF1 RPLP0 TNPO1 MEX3A NSUN7 PTBP1 KRT18 PAN2 EEF1A2 EXOSC8 C2orf15 RNASE3 IFIT3 G3BP2 STAU2 SERPINH1 RALYL QKI RBM11 TNS1 CNP ZMAT5 RAVER1 EIF4E3 SNU13 MKI67 NUSAP1 EZH2 PABPC1L FBL GNL3L RPS3 REXO4 EIF4A1 STRBP SRFBP1 RPS21 EIF3D LIN28B SLC3A2 SF3A2 CDC42EP4 AZGP1 SIDT1 ANXA2 SNRNP48 DKC1 DSP ELAVL3 SSRP1 PABPC4L THOC6 ELAPOR1 PABPC3 ERI1 NXT2 NVL PRPF3 PATL2 RBM10 LARP6 RPL29 ALDH18A1 CLK2 YBX2 TRIP6 HNRNPF REPIN1 DHX38 NONO NOL8 PABPC1L2B RCC2 RBM3 NLRP11 RUVBL1 RPS16 ELAVL2 XRN2 CHD3 R3HDM2 RPS27L THOC7 FAU PPIB MBNL2 RPP25 SMAD4 NXT1 JAKMIP1 CEBPZ PAIP1 RPL10 XPO1 SNRPE C1orf52 RPS2 FLNA EEF1G S100A16 CPNE3 NCBP2 MIF4GD TOP3B ZNFX1 HERC5 PUS3 AATF DDX60 TRIM56 SYNCRIP GEMIN4 YWHAG RPS9 RACK1 CPSF4 RBM24
Column: oncotarget-08-16650-s006.xlsx-Transformation-Unnamed_1
Caption: These may be implicated in early events of transformation of normal astrocyte (Figure 5A, **Supplementary Table 5A**)

Genes (176): HNRNPAB MRM2 RPS19 GNL2 IFIH1 IGF2BP3 PABPC5 HNRNPA1L2 TRA2B RBMS1 ISG20L2 SMAD7 RPN1 ZYX MRPL42 SEPSECS MANF OAS1 PRIM1 SND1 TARBP1 NSUN5 CARS1 EIF4A3 ZC3H12B MRPS34 POLR2G ZFP36 NOL3 GEMIN6 WARS1 POLR2L DHX34 CNOT2 CCT6A U2AF1L4 QTRT1 PRPF31 PTBP2 LENG9 CD2BP2 NOL11 SNRPC KARS1 CPEB4 DAP3 CKAP4 CPEB3 SNRNP200 METTL1 H1-2 RPLP2 CSDC2 IPO4 EXOSC3 RPL3L CANX MRPS33 INTS8 TARBP2 DDX49 TUFM TDRD12 YTHDF1 RARS2 ZC3HC1 CCDC137 MAGOH TTF2 DHX8 SPATS2L SNRPA TOE1 SF3B5 DNMT1 TFRC SNRPB SCG3 AIMP2 PELO TES FXR2 ISG20 LGALS1 RBPMS EIF4E2 S100A4 HSPB1 RBM15 SRA1 GTPBP2 UBA52 CAST IGF2BP2 CRYZ NGRN RPS26 RBM7 NAP1L4 CSTF1 RRBP1 BZW1 SAMSN1 NSUN2 SECISBP2L SLC16A3 POLR2H ADARB2 POP5 RPGR ZC3HAV1L LGALS3 FASTKD4 RNASE2 ANG RPP30 U2AF1 DZIP3 RBM42 ZNF579 NKRF AFF3 RNASEH2A TRMT2B LONP1 RARS1 RANBP6 PARP12 SPOUT1 ABT1 ZC3H12A SRRT FBXO17 USP39 NOP2 RRP9 RBM38 FTO RRP1B DHX37 CALR OAS3 MRPS18C GRN BST2 TRUB1 TRIM21 ALDH6A1 PUSL1 LSG1 RPL37 RALY UPF2 TDRD6 XPO5 URB2 DDX24 DHX58 PURB CTNNA1 CLP1 EIF6 EXO1 ZCCHC9 RPL10L HSPE1 NPM1 CAVIN1 EEF1AKMT2 PEG10 EXOSC9 WRAP53 GANAB EIF4A2 NR0B1 DDX47
Column: oncotarget-08-16650-s006.xlsx-Aggressive-Unnamed_1
Caption: These may be implicated in early events of transformation of normal astrocyte (Figure 5A, **Supplementary Table 5A**)

Genes (696): IL1RAP FAM50B GASK1B PCDH15 B4GALNT1 FBXL16 ARHGEF7 NTN4 SLC47A2 MT1X GDAP1L1 DMRT2 EFEMP1 MTTP BCAT1 LOXL1 CUX2 DSCAML1 PCDH11Y GAL3ST1 GBX2 SLC4A3 SCGB1D2 NIBAN1 HSD17B6 CELSR3 EGFR VAMP5 HILPDA TMEM98 C6orf141 IBSP MAN1C1 SWAP70 MEOX2 EFHC2 GPR37 JHY TRIM56 ADM P2RY2 NPNT ARL4C AREG RAB34 COPZ2 CCDC8 FERMT1 FABP6 RIN1 KIAA1549 FKBP5 MOXD1 EPDR1 P3H2 RDH10 VASN MOG PMP22 ELAVL4 CEP112 KATNAL2 TIMP1 FGF9 NUAK2 PLCB1 ALPK1 PCSK2 CNTNAP2 XKR8 VAV3 HLA-B CXCL3 CHST6 COL1A1 PCSK1 SYT4 SLITRK1 SFRP1 PDGFRA HPR HFM1 DEPP1 MYOF DUSP26 C1RL TAGLN3 FGF13 CXCL2 ETV7 CXCL14 CSMD3 GBP3 STMN1 METRNL ANXA2 MVP HS3ST3B1 ZDHHC22 PLCB4 FLNC SOX11 RCAN3 ROPN1L SAA2 TMCO4 RAB36 DBX2 GADD45G SLC17A6 HSPB1 PDGFA TMEFF2 NEUROD1 EBF3 TXLNB KLHDC9 RORB ATCAY AEBP1 LDHA CKMT1A PHACTR3 NR2E1 LAMA2 RBP1 MTSS1 SSTR1 PLA2G2A KCNK2 FAM222A FCGR2B PYGL MARCO ABCA5 ITGB4 TRIP6 TFPI2 TCEA3 UPP1 SUSD5 CYSTM1 TTC39A CNGA3 MYCBPAP MAGEL2 BANK1 MMP9 CP CDH4 ECHDC2 OPCML CYP1B1 SHANK2 NSG2 SOD3 LMO3 CHST2 TNC CHGB RNASE4 CARMIL1 SPAG4 PLEKHG1 ASCL1 CHRDL2 LCTL CD58 NR0B1 HOXA13 TTC9B MAGEH1 SHOX2 SHD IL7 CA3 GADD45B S100A11 MYBPH LINGO1 NPY2R FGF12 JPH3 EMILIN2 SLPI STEAP1 SATB1 ZMYND12 NDRG1 PPIC COL8A2 TREM1 CDKN2A RALYL IGFBP2 AMPD3 LY75 OR4N4 BCAS1 MDK POU4F1 OSBPL3 KCND2 EMP3 PPP1R9A GALNT14 DCDC2 SP8 GNAI1 DGKI PDE2A IER3 NDN CCL20 SHROOM3 C3 ICAM1 NETO1 DHX58 VOPP1 ST8SIA3 CNN1 VEGFA PFN2 TNFRSF1A TFCP2L1 NRCAM PI3 CASP1 KIF26A AMIGO2 G0S2 GJB2 C1QL1 S100A8 ARAP3 ARSJ WASF1 DDIT4L DOK6 CFAP45 ZNF488 EYA4 TMBIM1 MAST1 ITGA3 SIX1 ONECUT2 CELF3 CHRNA9 NACC2 SYT13 CA10 ADAM8 EPS8L2 TOX3 KLRC4 CAVIN1 HSPA6 H4C4 BASP1 BHLHE40 GCNT1 LY96 XAF1 S100A10 IGFBP3 ZFP69 CCK ANXA1 GJA1 EGF MARCKSL1 ARAP2 KDELR3 S100A9 CHD7 FUT9 SERPINE1 DRAM1 LRRTM4 SCG3 TSLP LOX CLEC5A ITGA2 LRRC2 CHI3L1 AGBL2 RUNDC3A LIMS3 RANBP17 CYTIP CCR7 ANO3 EVC2 MEX3B CA12 AKAP12 DACT2 GBP5 CACNG2 CFAP300 IL2RA TNFRSF14 CLEC2B CDKN1A LATS2 VIPR2 AIFM2 MICALL2 UBD DPY19L1 MCUB CMYA5 COL8A1 P2RY1 GABRB3 TMT1B RIPPLY2 COL20A1 SERPING1 S100A16 GRIK1 CSTA ASXL3 CEBPD PIR SCN3A MMP7 CSRP2 DPP4 HES5 FANK1 NPPA RGS6 FBXO17 TMEM132B LTF GPNMB C1S OGDHL ZNF300 GPR17 KCTD4 ACTN1 KCNE4 IL13RA2 THNSL2 MAOB LRFN5 DIRAS3 FAM89A SNX10 AHNAK2 ANG RCAN1 NKAIN1 LAMP3 OPLAH TPPP3 TRIM6 PKIB NKAIN4 KIT CBR1 SAT1 SPINK1 MGST1 F11R RNF150 LGI1 S100A13 RASEF UGT8 SYT6 CHST9 LMNA OXTR ALCAM AQP9 IGFBP5 BIRC3 DYNLT5 PTX3 MAPK4 FLRT1 TMEFF1 LUZP2 TMEM71 CNTN1 DYNLT3 LRCH2 ZNF217 NAMPT PLK3 ZFP36 CAMP FSTL1 NXPH1 CCL2 CCDC9B HRH1 LTBP1 HSPB3 INSM2 CNTNAP5 FAS CCN1 KHDRBS2 GRB10 RARRES2 F13A1 TNFRSF11B KCNH8 RAB3C COP1 IL6 FAM81B CIMAP3 RIMS2 BEX1 KLHL23 DAPL1 RTP4 CRB2 RPRM GALNT13 CAMKV SPP1 INHBB CRTAC1 MSN SOD2 NFKBIZ MT1B MT1G CNTN3 RARRES1 SMIM3 OR4N2 LGALS3 SERPINA3 KCNK1 DKK1 FKBP11 OCIAD2 RNASE2 IQGAP1 GAD1 RASL10A PAMR1 DHRS9 ANXA4 MEX3A P4HA2 SFRP4 FABP5 MX1 CA9 CAPS MDFIC CD44 CCL7 SLC4A4 GBP1 PLAUR CFB PAK3 F3 SRPX2 NSUN7 IL7R COL1A2 PWWP3B PLP2 ABCC3 EPHB1 PGAP4 LGR6 CEMIP MEGF11 CLDN23 MT1E SOCS3 NET1 EYA2 HOXD8 SAMD9L NUDT10 CAPG HS3ST3A1 DNM3 CXCL1 NKD1 BHLHE41 STEAP3 NNMT STAC GNG4 COL23A1 IRX2 CXXC4 CHGA CADPS2 ADGRB1 MEDAG SEC61G PLAAT3 COL5A2 NPR3 TCIRG1 ATP6V0A4 CHL1 KLRC1 H4C3 EYA1 CPNE4 RASL11B CDK4 HKDC1 HMOX1 GDPD2 MREG EFEMP2 EVC LHFPL3 SPOCD1 CHI3L2 SAA1 CAST TRIM22 LANCL3 OSM GDF15 CBLN1 TMEM100 HEBP1 DYNLRB2 ACOX2 KLRC3 SRPX EMP1 IL1RAPL1 TGFBI WWTR1 COL11A1 NEK6 OSMR TGFB2 FZD7 TMEM125 PCSK5 PLAU HAND2 LPAR4 PAK5 NEFL BATF2 TMEM154 CLCF1 DAZ4 DPP10 CBLN2 PDLIM4 TNFRSF12A IL15 DNAI3 SLITRK4 ECM2 IFITM2 AMOTL2 CDH18 CADM2 COL13A1 GALNT5 PLTP GADD45A FAM133A ADAM12 MARVELD1 HOXB3 NMI ARL9 NOL3 VIM MACROH2A2 CLDN10 RAB33A ZDHHC23 DNAI4 CLIC1 B3GNT5 EVA1C BCL3 LMO2 LGALS1 MKRN3 NEU4 H4C13 SSTR2 PLP1 TLCD3B PLA2G5 KLRC2 GLCCI1 SOX4 FAP CYB5R2 SOX10 PABPC5 S100A4 EPCIP FAM181A TAGLN2 RYR3 SH3GL2 PLOD2 REPS2 MT1M IFI30 GXYLT2 GDF10 DACH2 FCGBP PLSCR1 SYNPR HES6 SLC16A3 MAP3K7CL ANKRD35 BCL11A PDPN FBXO32 MYT1 ISG20 HPS3 COL16A1 DRC1 INA CFI RGN ARK2C COL9A1 CTTNBP2 IL17RC ATP6V1G2 CFAP126 ZMYND10 PLS3 SQOR ANGPTL4 BDKRB2 SH3GL3 CXCL8 MNX1 TNFAIP6 MT2A MT1H DLL3 DCX FMOD CST6 FA2H ANKRD45 NEURL3 MTMR11 CLGN VDR SMOC1 SNAP91 UBQLNL ADAMTS1 PNPLA4 GUCA2B STPG1 SCGB1D1 CASP4 ALDH1L1 MTARC2 CFAP91 ITGA7 BST2 POSTN EPHX2 HERC5 DNAH9 EID3 DPYD USP43 COXFA4L3 SLC35G2 TTC12 FKBP9 CD109 SDC4
Column: oncotarget-08-16650-s008.xlsx-Sheet1-Unnamed_1
Caption: regulated genes (using TCGA expression data-Agilent platform) between the low-risk and high-risk GBM patients (**Supplementary Table 7**)

Genes (28): PAN2 FLNA PLD6 RIDA MRPL40 DAP3 CLP1 NOVA1 SRSF8 CCT6A FAM120C HNRNPA2B1 MBNL3 ZFP36L1 FNDC3A SERPINH1 POLR2F SNRPB2 MIF4GD TRUB2 SORBS2 DNAJC2 MDH2 MRPL24 SMAD3 RP9 NUP42 RNPC3
Column: oncotarget-08-16650-s007.xlsx-Sheet1-Unnamed_1
Caption: platform revealed that four genes- HERC5, NOL3, SUCLG1 and AFF3 predicted survival (Figure 6B; **Supplementary Table 6**)

Genes (468): WDR75 CIRBP EIF4E2 TNPO1 FMR1 P4HB JAKMIP1 TAF15 MIF4GD CPEB1 FSAF1 NONO TENT2 BCLAF1 FARSA ELAVL4 ALDH6A1 NOL8 HABP4 PEBP1 SF3B1 XRN2 ATP5F1A H1-5 POLR2D AFF2 WDR3 RNASEH2A BST2 DKC1 PIH1D2 SMAD3 ZC3HAV1 SNRPD3 AQR MRPL53 RPP25 PPARGC1A ZCCHC9 UHMK1 SNRPE HBS1L PARP12 PAIP2B NXT1 NPM2 PIWIL2 EEF1A1 RBM7 NUSAP1 PAIP2 TDRD9 ZNF622 UTP20 NANOS3 YBX1 YWHAG FLNA BZW1 HLA-A ADAD2 LSM2 TCF20 CSTF2T SNRPG ZCCHC14 RBPMS2 SLC3A2 ADARB2 G3BP2 RTN4 ELAVL3 PURG ZYX KHDRBS2 NOM1 RNASE2 OAS1 FASTKD1 POLR1E DUS3L SF3B4 NOC3L RPLP2 RRBP1 SERPINH1 KPNB1 MKI67 SAMSN1 MRPL13 PCBP3 SORBS2 RNASET2 GRN BRCA1 DSP METTL3 IFI16 GEMIN6 EZH2 FCF1 TLR8 CNP METTL1 EIF4E3 RAE1 LGALS3 RIMS1 S100A4 QKI CD2BP2 LGALS1 WBP4 PINX1 SF3B6 SRBD1 INTS10 H1-2 SRPK2 RACK1 PNPT1 RPS15A ISG20 DHX40 MBNL3 UTP15 MRM2 RCC2 NMD3 DARS1 ELAPOR1 RPS16 RPL27A HERC5 AARS1 SEPSECS RPN1 CPEB3 AARSD1 HSPD1 POP5 RALYL SLC4A1AP DDX31 EXO1 APOBEC3C EEF1A2 ZCCHC8 YTHDF3 DMGDH NOLC1 MRPL50 ZFP36L2 MEX3C DDX49 RPL10L MRPL1 MAP4 FTSJ3 CLK3 GEMIN4 PUM3 CRYZ TTF2 RBM38 RBM3 PNO1 REXO2 G3BP1 FASN RPS6 LYAR EIF4A1 HSPB1 ZMAT5 TXNL4B METTL2A S100A16 TENT4B MRPL55 EIF1B PABPC1 SLC16A3 LAS1L PHF5A TARBP1 ZC3HC1 DDX51 TBL2 EEF1E1 NSUN6 H4C8 MRPS25 C1orf52 RNASE3 SAMD4A NCBP1 CLP1 DAP3 RBM24 R3HDM2 MRPS14 TRPT1 LARP6 PCBP2 EIF2B1 MEX3A PTBP1 PPARGC1B ATXN1 SYNCRIP TSEN34 RANBP17 RBM11 FUS NXT2 RPLP1 HSP90AB1 EIF5A RPS5 LSM7 INTS7 DCP1B SPATS2 LARP1 LRP1 ERN2 MRPS17 PRPF3 PRIM1 ELAVL2 RPS2 INTS9 RUVBL1 RPL22L1 DZIP3 THOC3 SSBP1 PRPF38A CPSF3 RARS2 IFIH1 C2orf15 MOV10L1 POLR2F ANG U2AF1 SYNE1 INTS12 RPL30 FKBP3 RBM28 MBNL2 RPS19 STXBP1 CSTF2 LSM5 ZCCHC17 SCG3 ANKHD1 PRPF40A CHD3 PDIA3 RPL10 DDX59 GTPBP2 REPIN1 PARP4 TSLIG3A RDX PSTK PAPOLA R3HDM1 TOP1 WDR12 ZC3H7B IPO4 ILF2 DDX52 TLR7 DAZ4 CNOT3 TUT7 RNASE1 DARS2 GNL1 NGRN CLK1 TARS3 SMAD5 THOC1 CNOT2 SLU7 TPT1 DDX10 REXO1 ANXA2 SMAD1 TARBP2 SEC61B GANAB NOL6 LRRC47 QTRT1 RPLP0 CAVIN1 CRNKL1 RIGI SNRPN IFIT2 CARHSP1 AKAP1 ABT1 PUM1 TRMT5 RPL35 RBMX2 STRBP FUBP3 KARS1 EIF4G3 SNU13 DDX25 FNDC3B HMGB2 CAST KRI1 ZNF598 CKAP4 TRDMT1 HEXIM1 RPL39 ENOX1 RBM41 NVL RPS11 TSR2 NR0B1 RPS13 GNL2 NOL11 APOBEC3G NKRF XPO5 HEATR1 SUMO1 CCT6A HSP90AA1 THOC6 ACTN4 AUH METTL2B RRP12 TRUB2 PURA RPS18 ELAVL1 PTBP2 ZC3H6 MRPL11 CALR DCPS RNASE4 TIA1 QTRT2 DUS4L ARHGEF1 RANBP6 CDC40 INTS8 IGF2BP3 PNLDC1 SNRPB2 MARF1 MEPCE HNRNPA2B1 RALY RO60 TRIM56 BARD1 IGF2BP2 EEF1D PRPF31 GRSF1 DYNLL1 FTO THG1L CTNNA1 TDRKH EXOSC8 NSUN7 DYNC1H1 WDR5 DDX23 ZFP36L1 RBMS1 TIPARP RPL11 BUD13 TEP1 RPS8 IFIT3 PDIA4 GTPBP3 MVP EIF5 TENT5A UPF2 WARS2 SERBP1 MKRN1 RPL36 TRAP1 ZC3H15 TRIP6 TRIM21 RBPMS EIF4A2 SNRPB RPL18A EEF1G DNMT1 RPS27L APOBEC3F ZFP36 EIF4A3 TLR3 MOV10 CPSF4 EIF2AK3 MRPL42 EIF4ENIF1 RNASE6 RPSA CPNE3 SNRPF TRUB1 RPL29 CCDC47 SMAD4 ADARB1 POLR2J FIP1L1 DZIP1L OASL TNPO3 ZMAT2 ASS1 CPSF2 RANBP2 OAS3 SIDT1 CPEB4 APOBEC3H YWHAZ BCDIN3D PPIB DDX24 MRPL41 CCDC9B ASH1L DBR1 RPS3A RPS9 STAU2 TES RNASEH2C POLR2G
Column: oncotarget-08-16650-s004.xlsx-RBPs-Unnamed_1
Caption: of which 321 were upregulated and 151 were found to be downregulated (Figure 3B, **Supplementary Table 3**)

Genes (41): RBM28 REPIN1 PARP12 LSM5 DUS4L PDIA4 TES LRP1 ZC3HC1 FNDC3B CSTF2T IGF2BP3 LSM7 PRIM1 EZH2 TBL2 ZYX TRIP6 MRM2 IGF2BP2 MRPS17 HNRNPA2B1 METTL1 NOM1 RANBP6 MOV10L1 DCP1B SNRPE MEPCE METTL2B MIF4GD FIP1L1 CCT6A ZC3HAV1 HSPB1 CNOT2 CPSF4 SSBP1 TRIM56 TNPO3 ELAVL2
Column: oncotarget-08-16650-s005.xlsx-CNV-Unnamed_1
Caption: 151 downregulated RBPs, 5 were deleted in more than 1% of tumors (Figure 4A, **Supplementary Table 4A**)

Genes (45): ACTN4 ANXA2 LRP1 CPSF4 MAP4 SRPK2 FNDC3B DCPS RANBP17 MOV10 ELAVL3 CNP LSM5 EZH2 SNRPN APOBEC3C TDRD9 RBPMS RUVBL1 CPEB1 DSP TSLIG3A SAMSN1 TENT5A RBM28 IGF2BP2 RBM3 NUSAP1 CCDC47 SNRPB DARS1 G3BP1 IGF2BP3 ELAVL4 OAS1 RNASE2 MOV10L1 RPP25 BST2 KHDRBS2 EEF1G SPATS2 YWHAG HMGB2 DZIP1L
Column: oncotarget-08-16650-s005.xlsx-Methylation-Unnamed_2
Caption: 151 downregulated RBPs, 5 were deleted in more than 1% of tumors (Figure 4A, **Supplementary Table 4A**)

Genes (126): MRPS14 PRPF40A MBNL3 INTS7 EZH2 FMR1 RPS13 PNPT1 PTBP1 YWHAZ TLR7 RNASE6 TRUB1 IFIT2 HNRNPA2B1 ZCCHC14 RDX XPO5 YWHAG OAS1 HEXIM1 ATXN1 ELAVL1 DBR1 RBPMS ZFP36L2 MKRN1 DHX40 UTP20 CKAP4 R3HDM1 PNO1 RBM38 EIF4A1 ZC3H7B NMD3 NOM1 ZC3HAV1 RPL10 CPEB4 FNDC3B SERBP1 DNMT1 TXNL4B CDC40 TARBP2 TRIM56 DDX31 PAIP2B METTL2B MEPCE HABP4 TNPO1 GANAB TEP1 CPEB3 HBS1L SMAD4 EIF4E3 PARP4 LRP1 PURG GTPBP2 UHMK1 TENT4B DDX51 AFF2 CNOT3 CPNE3 ELAVL2 GRSF1 FCF1 ANG TIPARP TRIM21 PURA IGF2BP3 POLR2D RANBP17 TDRKH CAST SEC61B MRPS25 RANBP2 UTP15 TENT5A MKI67 ZC3H6 PUM1 SYNCRIP BCLAF1 QKI RPL27A STXBP1 IGF2BP2 CCDC47 YBX1 YTHDF3 SIDT1 ZYX PIWIL2 STRBP NOC3L SORBS2 RCC2 SYNE1 SRPK2 CTNNA1 EIF5 RBMS1 MBNL2 PPARGC1B NXT2 SAMD4A PPARGC1A RNASEH2C OAS3 RIMS1 TENT2 RPL22L1 IFIT3 TOP1 NCBP1 POLR2F REXO2 ASH1L
Column: oncotarget-08-16650-s005.xlsx-4C-Unnamed_1
Caption: 151 downregulated RBPs, 5 were deleted in more than 1% of tumors (Figure 4A, **Supplementary Table 4A**)

Paper: PMC5369992 (part 2 of 2)
